Paper: PMC7510147
Source: Rummagene, which extracts columns of genes from supplementary tables. Genes are given as human symbols even where the study used another organism, and not in the table's order.

Column: 13287_2020_1917_MOESM5_ESM.xlsx-Sheet1-Unnamed_1
Caption: of the proteome on hAECs-EXO allowed an overall identification of 171 proteins (Supplementary Table **2**)  Additional file 5: Supplementary Table 2. Proteins in hAECs-EXO identified by label-free shotgun proteomics approach
Genes (169): A2M, ACTA1, ACTB, AGRN, ANXA1, ANXA11, ANXA2, ANXA7, AOC3, APOA1, APOA4, APOB, APOE, APOM, B2M, BMP1, C1QB, C1R, C2, C3, C4B, C5, C6, C8B, CCDC138, CCDC80, CD109, CD59, CD81, CD82, CD9, CDSN, CFB, CFH, CFI, CFL1, CLEC3B, CLTC, CLU, COL12A1, COL1A1, COL1A2, COL3A1, COL5A1, COL6A1, COL6A3, COL7A1, CP, CPN1, CYFIP1, DCN, DKK3, DMBT1, ECM1, EEF1A1, EEF2, EFEMP1, EHD3, ENO1, F13A1, F2, F5, FBLN1, FBN1, FBN2, FLNA, FN1, FSTL1, GAPDH, GC, GNB1, GPX3, GSN, H4C1, HGFAC, HLA-A, HP, HPX, HSP90AA1, HSPA1B, HSPA8, HSPG2, IGF2, IGFBP2, IGLL5, IGSF8, ITGA2, ITGA6, ITGAV, ITGB1, ITGB3, ITGB6, ITIH1, ITIH2, ITIH4, JCHAIN, KLKB1, KNG1, LAMA3, LAMA5, LAMB1, LAMB2, LAMB3, LAMC1, LAMC2, LDHA, LDHB, LGALS3BP, LRP1, LTBP1, LUM, MASP1, MFAP2, MFGE8, MSN, MUC16, MYH9, MYLK, NID2, NT5E, OLFML3, PDCD6IP, PGK1, PGLYRP2, PKM, PLG, PLOD1, PPIA, PROM2, PSAP, PSMA2, PSMA6, PTGFRN, PXDN, PZP, QSOX1, RAN, RAP1B, S100A3, SDCBP, SERPINA1, SERPINC1, SERPINE1, SERPINE2, SERPINF1, SERPING1, SERPINH1, SFRP1, SLC1A5, SLC2A1, SLC44A2, SPARC, TF, TGFBI, THBS1, THBS3, TIMP1, TLN1, TNXB, TSPAN14, TUBA1B, TUBB1, TUBB4B, UBA52, UXS1, VTN, WDR1, XDH, YWHAZ
